Paper: PMC12028738
Source: Rummagene, which extracts columns of genes from supplementary tables. Genes are given as human symbols even where the study used another organism, and not in the table's order.

Column: marinedrugs-23-00137.nxml-Table_1-ID; marinedrugs-23-00137.nxml-Table_2-ID
Genes (22): BBS9, C12orf57, C2, C3, C4A, C5, C6, C7, C9, CD82, CDK5RAP1, CKLF, CNOT11, MIEN1, NUCLEOLIN, PLAC8, POLR3E, POLR3F, POLR3G, POLR3H, SUPT20H, TBL1XR1
